Source: Rummagene, which extracts columns of genes from supplementary tables. Genes are given as human symbols even where the study used another organism, and not in the table's order.

Genes (1125): SACK1H EFNA1 MAD2L1 PAPLN SSPN MEX3B OPN3 CIB2 CDC14B NEK2 PPARG ME3 MCOLN2 FAM149A RAVER2 TSHZ2 PKP2 ZWINT BMAL1 CFH KYNU NUDT16 KIZ C2CD4B NAP1L3 SFRP4 SERPINA1 TYMS STX19 RETREG1 TXNDC5 PTPRM BAG2 DDIT4 PRUNE2 BIRC3 PRC1 DGKD HLA-DOB ZFP37 SLCO3A1 CTSK FOXL2 ST3GAL6 GAS6 MFAP5 MOCOS MFSD6 TPX2 MYO1D CSRNP1 MRGPRF GLRX GPSM2 PPP3CC PRSS12 UBE2C OLFML2A UGT2B7 IRS2 PFKP TENT5A EPM2AIP1 LIG1 JAM2 ARHGAP28 HMGN5 CEP55 NDC80 BCAT1 PLA2G4A LAMC2 RAPH1 PPP2R2C GAMT MT1X SRD5A3 NUDT6 PNKD SOX15 PPL LTBP2 TMEM63A EDN1 PKD1 NWD1 CYGB MMP7 TC2N SOBP CARD10 STC1 DHRS7 MLX CPZ RFC4 CLCF1 HBEGF CLEC2D SLC4A7 EMILIN1 MARCKSL1 SCGB1D2 SCGB2A1 ELL2 TMEM37 HMGN2 ANXA2 POLD1 TIMM8A TSC2 GRB7 CENPF NIPSNAP1 TCF4 IDO1 ANG TSC22D3 NHS SYTL3 MYO10 GABRP ADAMTS8 FRYL SPIN4 TNFRSF19 PRKX KHNYN SLC9A2 ZSCAN31 BSPRY UHRF1 SECISBP2L IL15 SLC25A38 DYNLT3 CA12 H2AC19 RHOBTB3 IL32 MTHFD2 TAGLN2 ISG20 MPC1 SLC39A6 MAGEE1 SEMA3B PCSK5 LRRCC1 GBP2 JUP FRZB WDR77 LIMS3 S100A11 NRCAM CAPN6 ANXA3 ALDH1A1 SDHAF3 PDE5A TFPI2 TNC CHST10 NPM3 PAMR1 PDGFC MXRA5 SLF2 EGFL6 KCNMB4 RHOU LGALS3 GMPR SERP2 SPSB2 PNCK ARNT2 ALKAL2 PAEP RHPN2 GCNT1 DIO2 PRRX2 CLDN1 FANCD2 PORCN NDRG4 MT1G MT1H NTN1 CBX1 LRATD2 TACSTD2 MT1E KIR3DL1 ANKRD29 HTR2B CCNO JUN ADAMTS1 MGST1 GALE TFF3 SLC7A8 DPYSL3 TMEM200A ENPP2 H2AC18 C1R PNMA8A CENPL ACTG2 PER3 CAST PDGFRL ZHX3 IRF8 LARP6 PYGL ATP7B CDH2 PIK3IP1 SERPINA3 MNS1 PHGDH FAM89A CHGA PABPC4L CDCP1 DMKN CLIC6 REV3L IDH1 AHNAK2 GSTM1 PRR5 ZNF239 MAGEH1 POLE2 SCARA3 IL17D HOOK1 ILDR1 EPB41L2 CDS1 ZNF219 HPSE SHC2 MFHAS1 FAM13B ZDHHC11 PFN2 B4GALT4 OVGP1 TMEM106C NFIB B9D1 MAL UBALD2 CRIP1 ARHGEF5 DUT CENPE SPRY1 VWA8 OXCT1 PLEKHM1 PACSIN1 NUP153 JUNB ADK KIR2DL4 SYT7 TOP1MT FGL1 FANCI TMEM140 TMEM64 RASGRP1 LAMA4 NT5DC2 CDO1 OAF PKP4 SCUBE2 RAMP2 COL5A1 GJA4 SLC16A3 DKK3 MCM6 POC1A GLIS3 MLPH FCRLB PCCA FBLN2 RND2 HERC5 POLD4 FEN1 BEND6 NLGN1 TCEAL7 FCHO2 NCAPG2 IRX3 TMEM47 PTGS1 CNPY4 ALDH3B2 CDR2L ITM2C HSPA2 RAI14 PRTFDC1 SCARB1 LSAMP DPY19L1 KLK11 ATP6V1H DSCC1 TGFBI RRAGD BEX2 TMSB15A COL16A1 ALDH1A3 KCNK1 NMB DHX40 MT2A BNC2 TAX1BP3 PRKAG2 STC2 LAMA3 P4HA1 CCNA2 LRRC26 BAALC MGP HSD17B2 CITED4 CDKN3 KRT19 GGH LRRC49 ABCB9 PJA1 RIMKLB ELOVL6 PTGER2 CNKSR3 WNT2 ANKRD9 NRP1 FAM162B ENC1 ABCA1 NIBAN2 HTATIP2 EDNRA MAP2K6 TRIB2 CCDC74B PAPPA PTGS2 PATJ SLIT3 ABCC3 FOXO1 STMN3 B3GNT2 NRIP1 NABP1 EFEMP2 RGS2 PLCL1 EZR RGMA DERA NEK6 LRRC32 PARM1 SHANK2 UBE2T FUT8 GPRASP2 SLC2A9 GARNL3 MED24 PMEPA1 FMOD USP53 PGAP6 CTH SLC38A1 KCNJ2 TMEM101 OLFM1 GRAMD1C FABP5 HOXB5 GCLC ADAMTS5 NNAT FBXO32 TUBA4A APOD PLEKHH2 CDCA7 CD55 KHDRBS3 UCK2 AHR TGIF2 HGD NEBL KCTD15 PNMA3 NFKBIZ PPM1B B3GALT4 TMBIM1 NFIL3 NUSAP1 FBLN7 SLC44A1 TAMALIN CCDC28B DACT2 ZC3HAV1 PSPH SCNN1G PCDH20 ST6GALNAC1 NPW ACSM3 ERO1A PPM1H SOCS1 ATP1A1 COLEC12 LDHA ACOT11 RAI1 LRRC1 RAB7B VPS37B ARRDC2 TMEM26 NPC1 KIF20B ISYNA1 UCHL1 TEAD2 ABHD5 PSAT1 SLC26A2 IFI27L2 PLTP AKAP13 PCED1B PCLAF EVPL LAPTM4B S100A13 MCM3 AHNAK MFAP2 THY1 SCG5 MOCS1 NBEAL2 PSIP1 CHKA HNRNPA1 GK5 TBC1D8 DOK4 RNASE4 PDGFD ACSL5 CA2 CEP70 RXFP1 LANCL2 VANGL2 CDK2 CENPK RCBTB2 LUM MSX2 MT1A NOX4 AKAP12 KLF9 TLR5 KIR2DL3 SMARCD3 HEYL PIGG H2AC20 TSPAN33 H2AX BEX1 CCNB2 AGR2 RASD1 NQO1 HMGCR PRKCQ PLIN2 ATL3 CCDC102A TEAD4 ZNF589 HMMR DAPK1 PDLIM7 FAM181B DHCR24 ZFP36 ASS1 SOX7 ZDHHC12 C1QTNF6 ACSL4 ST3GAL5 CRISPLD2 S100A10 AIF1L MGAT4A PWWP3B LRFN5 TTK FBP1 LAMP2 FHL2 RCOR2 ANKRD35 PCDHB3 MAOA ANKRD37 TMEM132A ZNF611 GOLIM4 MASP1 NCAPG FBXO5 CACHD1 SLC16A9 GNLY STMN1 STXBP2 RHOBTB1 CTXN1 ALDH5A1 FAM107B NUDT1 HMGB2 SLC25A29 SHROOM3 ARHGEF35 CGN MMP26 ANXA4 TNFRSF1B PAG1 CRYL1 GLA KIAA0513 LMNB2 SLAIN1 AMPH CRABP2 GABARAPL1 ERRFI1 IFIT1 FAM177A1 SFT2D2 BEND5 TPBG SBNO2 MELK ARSA APOL2 TMEM154 CNDP2 SLC1A4 MLLT11 PYCARD ACOT4 CDK14 CAPZA2 DENND2A IL27RA PTGDS CENPN CPE PTP4A1 EFNB3 SH3BGRL2 SLC44A4 AURKA PRAG1 BST2 KLF5 LIPG ABI2 LNX2 BACE2 TBC1D16 NAPSA LRRC17 CYB5A RAB15 RAB11FIP1 PROM2 TSPAN7 BNIP3 PIM3 TEF CDCA8 SYBU MERTK USP9X PDGFRA TMEM97 CLEC11A AP1B1 TUBB2B TPD52L1 CLEC3B FSTL1 DOCK9 MDK ME1 SLCO2A1 PPP2R1B ASPM RHOJ PDK4 RILPL2 LBH PAFAH2 VWC2 CPEB2 RAD54B BTG2 ADAMTS19 ITGB4 CCL8 MCL1 ANO1 ZC4H2 LRRC20 LYSMD2 TUFT1 IFITM1 FGFR3 SCNN1A BHLHE41 CDC14A KRT8 MCM10 NR4A2 ABHD8 PGR FJX1 TJP2 CBLC SH3BGRL3 BTAF1 MUC1 CEBPD POSTN RBBP7 VAMP8 TIMELESS BID ELN ADM CD36 RETSAT PRIM1 CAP2 SLC2A8 NPAS3 CDKN1A SLC29A4 GSTM5 DACT3 AR PTPN3 SESN3 REC8 PERP GFRA2 DESI1 CKS1B SNX30 BCL6 RGS10 KLK6 SACS HNMT CHN1 SLFN11 SGO2 MAP3K8 MTARC1 IGDCC4 WASF3 ENTPD3 TOP2A TUT7 CDC42SE2 HNF1B RAD51AP1 SFN MCM7 MCM2 RAB38 GLT8D2 CTSW LMNB1 FOXD2 CILP DYNC2LI1 CCND2 FBXL7 CD58 PAPSS1 HLA-DMB TMEM144 STAT3 HEY1 GPX3 IER3 F2RL1 ORMDL2 PIP4K2C BCKDHB PAX8 NUDT11 RPL34 PGRMC1 TCN2 RECQL5 SLC39A14 FAAH2 OIP5 COL12A1 NDRG1 ARAP1 DLGAP5 CDH11 FZD2 STRADB NBL1 DPYSL4 POLA1 ERN1 HACD1 CKS2 NOL3 MTF1 DACH1 GSN TGFB3 TSPAN12 GOLM1 LIPA POPDC1 PRF1 CDC42EP2 IGFBP2 C1QTNF5 SEC14L1 CYP1B1 SPINT1 ENPP1 MAFF RHOD MXRA7 PLA2G10 CEP78 ANK3 MYB H1-2 GJA1 TSPYL5 DSP ESR1 TMPO ISLR PTTG1 ARG2 ELMO3 RBP7 GNAI1 CDCA5 CITED2 F13A1 SFRP1 EFNB1 HAUS8 MYL6B BAIAP2L2 MTR MMD EFHC2 PACRG IRF6 KIF11 RACGAP1 IFNGR1 CHCHD6 CD320 QDPR ELP3 TRIP13 BTBD3 FSTL3 SLC1A1 PACSIN2 PNPLA2 ATG16L1 SPOCK1 RPS6KA5 PIR GALNT12 SLC7A1 PID1 KLF6 RARRES2 BGN KYAT1 TMEM44 PI15 MCM4 EPDR1 TRPC6 RBM3 CRYAB PTN GCNT3 CDCA4 PAFAH1B3 FCER1A CADM1 STXBP5 FOLR1 PDE7B CDC20 FTH1 LAMB1 MMP11 ADORA1 RPL39L MAGEF1 ALDH6A1 CRIM1 PRR16 ATOH8 CKAP2 IL1R1 UBE2H ECT2 SAMD11 CXCL12 RIPK3 EXTL2 PAPSS2 SLC34A2 KBTBD6 RASL11B RORC SYT11 TMEM119 BMF NSG1 CADM4 DCXR EPHX2 H2BC5 LYRM4 NDN SERPING1 SLC31A2 PLLP PPP3CA TRIM6 ZNF594 TK1 PEDS1-UBE2V1 HAUS1 PCDHB12 ASRGL1 SQLE FAM13A WIPI1 ATP6V1G1 ARL15 FLNC FKBP5 LY6E EML2 ARSD DLG5 LEF1 DPP6 TFCP2L1 PPFIBP2 CCNB1 HPN KAT2B SNCA SPP1 STBD1 GSTM2 LMCD1 RUNX1T1 SLC37A1 MUC16 CASZ1 MRPS6 TRO GPER1 FREM2 DLK2 TMEM98 SRPX2 TSPAN6 SPC24 CENPH OGN SPTLC3 TP53INP1 MAP3K5 NPR2 CGNL1 GLIPR1 KRT7 ENPP3 STK26 CLIP4 HOMER2 LIN9 OSGIN2 MPZL2 EGFLAM TBC1D2 SGK1 MSLN MT1F KIFC2 RPRM KLF4 GZMB STEAP3 SFXN2 LPCAT3 CD34 AVPI1 TACC2 FNDC1 CBR3 TAP1 SHTN1 CFD SLITRK4 TSPAN3 PCNA TRPM4 NAALAD2 THAP10 DUSP1 DCDC2 SPDL1 DSC2 IL33 RIOK3 DUOX1 NAMPT GZMA CKMT2 TIMP3 HSD11B2 LAMA2 SQOR CDK4 ANKRD22 BCL11A TRAK1 ROR2 GPX8 C1S MAP7 PLXNA3 CRMP1 ARL4A SMO SEMA3C FZD4 ISOC1 LAGE3 FOXS1 CD9 CARMIL1 PLK4 CHRD PROM1 TPK1 MFAP3L UCP2 PRSS23 SOD2 TNFRSF10A MFAP4 CSF2RA PANX2 DNAJC10 RTN4R FAM107A TRIB1 GPT2 SGPP2 H2AC6 ALDH1A2 ACVRL1 ST6GALNAC3 DEFB1 REM1 SLC29A3 PLAAT3 SCGB2A2 TOB1 TESC ANKRD50 PNPLA7 ADCY1 FIGNL1 IL20RA CPQ CORO2A CABYR FKBP14 RFC3 MAP10 P2RY14 CC2D1B EMID1 PXYLP1 IRS1 CCDC106 FBN2 CEACAM1 ABCG1 TRNP1 TMPRSS2 DKK1 KIAA1671 TMEM35A NNMT NFE2L3 ACSL1 LGALS9 ECM1 TMPRSS4 CFB TWF2 SLC38A5 SLC7A2 PDZD2 ICA1 GJB1 CCDC34 PDE9A NETO2 MVP RNASEH2A CKB CD44 TM7SF2 IGFBP4 PLAUR TLCD1 ATP2A2 PPP1R13L GNPTAB PER2 ABTB3 WARS1 CCDC74A FANCG TM4SF1 CLDN7 ITGA1 SBK1 TAP2 HAGH HOXD11 SESTD1 PIP4P2 IVNS1ABP EMILIN2 MME GLRB PIK3CB PALLD ANXA1 CFLAR THBS1 SEZ6L2 E2F2 ARHGAP15 SALL2 TSC22D1 NEIL2 GINS2 SAT1
Column: 41598_2018_29462_MOESM2_ESM.xlsx-TableS3-Unnamed_8
Caption: cycle and these were combined as proliferative (P) stage for most subsequent analyses (Table **S1**)  Dataset 2

Genes (507): CHDH SHMT1 MAOB NR4A2 PAX8 SNX29 RECQL5 ALDH6A1 UCK2 CD55 FOLR1 MYH11 DGKD LAMC2 SOX7 NDRG2 MTARC2 SLC40A1 OTUB2 IGSF3 RMI1 LRRC26 ANXA2 ZNF611 MRPS2 ST6GALNAC1 APOD DPP4 GFOD1 ARG2 TSPAN13 FREM2 GAS1 LMTK3 PROM2 STXBP6 MTARC1 ST3GAL6 NEBL TRNP1 MCOLN2 PAPLN OCIAD2 SLC4A7 ATAD2 ALDH3B2 INPP4B SERPING1 TLE2 EIF4E3 TUBB3 DHCR7 DEFB1 CKMT2 ANKRD35 P3H2 GJB2 TBXAS1 SLC25A29 ABCG1 IGF1 IL4R TNFRSF19 SNTB1 COX20 MAP2K6 DDX52 C1S OFD1 FILIP1 TMPRSS2 FAM3C CSRP2 NAAA DCPS MTF1 EFNA1 TUBA4A DUSP2 SAT1 SH3YL1 SIRPA BARD1 RHPN2 TSTD1 SLAIN1 RAMP3 AGPAT5 IGFBP7 DIO2 PROS1 KRT8 GSN NUDT16 TACC2 ST3GAL5 LCP1 IQGAP2 DBP VAV3 ABLIM1 TSPAN15 ZNF589 COL1A2 TRAK1 RDH10 PLA2G4A SLC29A2 ANXA4 STX18 COL7A1 CD68 RPRM FBXO32 SLC39A8 TSPAN8 PCCA PCDH7 RRAGD RNASE4 MITF SCD5 FGF9 GALNT9 NANOS3 ASRGL1 NPAS3 AHCYL2 ABCC3 PPP2R2C PRKX KLRD1 NAV2 DUOX1 SCCPDH MFAP5 DNAI7 CXCR4 CMTM7 EDN1 DBNDD2 ARAP1 FAM110D CFB SLC33A2 ST6GAL1 CADM4 FGR MCOLN3 HNF1B CA2 TSPAN1 TRPC6 GGCT PDE9A RAPGEF5 GPX3 MPZL2 PFKFB4 ANAPC4 FBLN5 RARRES1 EFHC2 MOCS1 CSRNP1 DPH3 PROM1 DYNC1I1 CAPN6 ABCB9 INHBB ZMYND12 BCL6 PODN KIR2DL4 NNMT FBP1 SLC39A14 SMAD9 SYNE2 SLPI SLC22A5 POSTN MMRN1 ACKR1 TSPYL2 PIGR SOD2 CEBPD PLAAT4 CCDC3 ETFRF1 MATN2 GLIPR1 CFD CKB PABPC4L HKDC1 NUPR1 PCDH17 COBL FCN3 TBC1D2 NFKBIZ ELF3 FAM13A RCOR2 COLEC11 GNG11 LDHA THBS2 GPRC5C MLPH HMGB3 SEMA3C ACSF2 SFN GNLY PROCR CACNA1G MAOA CLIC3 CBLC KCNJ2 ELP3 LRRC1 HMGN5 NFIA HERPUD1 KYNU CCDC146 MERTK PAQR4 JPT1 EDNRB SORBS1 SLCO3A1 LPAR3 GLYCTK GRB7 KCNK4 DYSF SCGB1D2 BAIAP2L1 LRATD2 TMOD1 FGL2 RIPOR2 MUC16 SERPINA5 PAPSS2 PIP5K1B SLC15A4 HPGD KYAT1 POC1B CABYR MSX2 QPRT ANG CTSW C2CD4B MSX1 PLD6 TMEM37 KIAA0513 TMEM144 TRIB3 CCL15 PDK4 LACTB2 DEPDC1B DSG2 PTGS2 CALCRL ERN1 RIMKLB AGR2 ARL4D ECSCR IER3 CXCL12 PLS1 SESTD1 RETREG1 KLF6 TMEM125 CRACR2B CCL14 MORC4 TNFSF10 LEPR LMCD1 SORD PAEP EFEMP1 PLAAT3 LYPLAL1 LIPG ENTPD3 ACTA2 NEDD9 REPS2 BIRC3 ARSG PKP2 SLC9A2 SYBU DOCK8 FNDC1 FRAS1 PAM FABP5 TAP2 HEY1 KLHL3 TXNRD1 ENPP3 GZMB SNX10 ATP6V1A KIR2DL3 HMMR TC2N ASS1 HOMER2 HSD11B2 DCXR FRAT2 FSTL3 DDIT4 SLC43A1 HNMT VPS13D IL18BP PRR15L TFPI2 IFNGR1 ARSB SQLE TMEM140 TSPAN12 MCU IRX3 ADGRL4 TMPRSS4 ABI3 SNX30 MET SLC1A1 SMPDL3A TPD52L1 TEAD4 CEP70 GMPR SEC14L1 FAM20A CBR3 ECI2 NRCAM MYL9 ULK4 RAB25 CITED4 ACP6 SOX17 VCAM1 SLC7A1 IMPA2 TGM2 PRR15 IL1R2 EVC SLC7A2 PPM1H ENPEP SLC44A4 TM7SF2 RASSF2 LGALS9B PRF1 HLA-DOB TSPAN33 USP53 CA12 ADGRL2 IDH1 CDH13 KHDRBS3 MFSD6 SLC43A3 KCNG1 TGFA DAPK1 ID4 SRGAP3 ATP8B4 SLC44A1 CSF2RA SLC25A38 NABP1 SH3RF2 LOXL4 TIGD2 PSPH PPARG ATP6V0E2 DEGS1 PLCH1 EPAS1 BCKDHB MARK1 CDC14A HLA-B ADK AGTRAP PIR VCAN MMP26 ZNF185 CHEK2 ARID5B SH2D4A PTGS1 PPP2R5A WFDC2 FAM124B RAD54B ERP27 CDC14B P4HA1 STX19 CYP2J2 TFCP2L1 ANK3 GAMT ALKAL2 NUP153 CA13 VTCN1 NCOA7 ALPL THRA SLC22A4 PLCB1 MAP3K5 ECM1 EAF2 CYB5A TEK IGFBP3 GZMA ANXA3 PID1 IDO1 EMCN LRRC17 SRD5A3 BMP6 TSC22D3 DHRS3 MALL AIF1L CLDN5 SORBS2 ADRA2A PPFIBP2 MUC1 HES5 S100A4 DEPTOR TSC2 RAP1GAP GRAMD1C DCTPP1 CYB5R2 CLDN10 GADD45A ABTB3 KRT7 GATA2 TAGLN CARHSP1 MAGED1 HEY2 RAPGEFL1 HK2 CILP ATP1B1 MXRA5 FGFR3 HLA-DMB ITGA3 C1R NFIB KRTCAP3 TCEA3 CRACD USP9X PHGDH GPR160 GREB1 PTGER2 SPP1 IRAK2 ADAMTS8 HGD
Column: 41598_2018_29462_MOESM2_ESM.xlsx-TableS4-Unnamed_8
Caption: cycle and these were combined as proliferative (P) stage for most subsequent analyses (Table **S1**)  Dataset 2

Genes (703): LAMA4 ITGA1 SYT11 DIO2 TMEM35A DOCK8 ALKAL2 LEFTY2 PARM1 GSTM3 CLEC4A SLC26A2 ERN1 DCN GAB2 MLPH CPT1C PCSK1N ST6GALNAC2 RPL37 SIX4 PLOD2 ECHDC3 DCBLD1 EOMES SRGN NPW GAS1 MSX1 MT1F REEP6 PBXIP1 TUBGCP5 LPAR3 TMEM101 MMP14 LRRC26 LRP1 SULF2 SNAI2 TMT1A CTSC MFAP2 THBS1 LRRC32 PDZD2 PTGDS SUSD6 NFIX SELENBP1 GCNT2 ITGA2 DEF6 SLC7A7 NEBL NASP OXCT1 MXRA5 PEMT IL1R2 KLRF1 MRI1 TYSND1 TENT5C KLRD1 PLPPR4 TWIST1 DNAJB5 KIFC2 FCN3 MACROD1 GMPR AKAP7 FABP5 TUBGCP6 RAC3 CD7 TAMALIN ALCAM KIAA1671 PIGR MOXD1 ANKRD29 RBMS1 FOXRED2 PRLR LAMA2 PDE4B KLF9 KIR3DL1 DNAJC15 ENG SLC39A14 GPR137B KIR2DL3 ACSF2 KYAT1 TESC NAAA HNRNPDL CAV1 CLIP2 PCYOX1 CTSW TMEM119 EBF1 COL12A1 SNX8 IGFBP3 IQCN ATP6V1G2 THRA ELN PRKAG2 PPP2R2C COBL JAZF1 PARD6G LINGO1 DSEL FYB1 OGFRL1 ACVRL1 RND3 PSAT1 RBP1 PRR15L PAPSS2 CCL3 RAMP3 RIPOR2 PNKD GPR65 LUM FPR3 PIP4K2B EBPL IRF2BP2 SFRP1 CDKAL1 IER3 MEX3B COL16A1 KAT2A USP53 UCHL1 CCL5 CADM4 ELOB EFEMP1 ST3GAL5 FAM13A OXTR ENDOG TARBP1 RNF150 LRRC1 ABCB9 BAMBI ABHD11 AIF1L TFCP2L1 NKD2 D2HGDH ARAP1 DOCK10 SCNN1D CCDC3 CAB39L C5 PLEK PHLDA1 KCNK3 SERPINA5 PAMR1 ING1 TYROBP HCST ADAMTS8 NKG7 PTH1R SLC16A9 ZNF219 RNASET2 ID1 RASSF5 SORBS2 DUOX1 TMTC2 IL32 RAPGEFL1 PDPN GZMH AIF1 SVEP1 ST6GALNAC1 EVI2B ZNF423 PLEKHA4 CHST2 LY86 ITGA6 MUC1 RAB31 CXCR4 PDZRN3 AMT CD68 DPP4 RUNX3 STK17B IGFBP6 RBP7 DUSP5 PRF1 STAMBPL1 CILP NDP HAVCR2 CPZ CARD11 RPRM EYA2 LEP VWC2 TMEFF1 NFIB SHTN1 F3 MFAP4 GPM6B GPR34 CRACD ALG3 SQLE PPP1R18 ALOX5AP SPON2 PIM1 EFHC2 ABHD14A MXRA8 PMM1 JUNB PTGS1 ULK4 CRIP1 ZNF526 ELAPOR1 PKP2 MT1G FILIP1L TM4SF18 ANO1 LRRC8E TMEM132B FAIM FCGR2A TIMP2 KLRB1 GZMA TCEA3 CYTIP CYTH4 UGT2B17 OSR2 FCER1G SLC2A1 ENTPD1 NPTX2 MMP11 HLX LYN KLRC1 TSPAN8 SYNJ2BP ANKRD35 CLDN10 ASRGL1 ACACA CERK USP9X CCDC74B SCNN1G CSAD CD247 HES5 PCDH17 RAC2 MYO1E TLE1 SUGP2 F10 CAV2 PLAT IRAK2 ACP5 UGT2B11 LOX IRF6 RASAL3 PRAG1 UGT2B7 OLFML2B PTPRE CDKN1C CBLC MT1H APOC1 GARNL3 PXDN SCARB1 NR2F1 PABPC4L HSD11B2 ARHGAP24 TRIB1 NRBP2 GZMB PLAUR PNMA3 MT1X C1QTNF6 ARHGAP30 CTHRC1 RCAN2 MYO5A CMTM3 PHLDB2 CCL4L2 SRPX2 NAP1L3 PNPLA7 WFDC2 FGD3 UPP1 SPOCK2 PRDM1 VTCN1 STXBP6 MATK ASTN2 DACT1 AKR1C4 CSDC2 MS4A4A ZNF738 LCP1 PPP1R16B PKIG SMOX GPR183 HNRNPU NLGN1 SYT7 HOMER2 CRISPLD2 LBH MS4A7 NOC4L MATN2 MC1R PECAM1 EFHD1 RAB25 ZNF589 LFNG SOX4 IL11RA NRCAM HCK GIMAP4 NES CCL3L3 CEP70 ALDH1A3 SLC45A1 GALNT4 EFNB3 ALDH6A1 CBS TNFRSF12A ATRIP COQ8A SHISAL1 ACP6 DBP CNTNAP1 CDCA7 PROM1 PLD1 PIR GIMAP7 SCNN1A APOBEC3G APOL2 LYPLAL1 NRP1 FLRT2 SNX10 MT1E PTPRCAP CCDC146 NUPR1 COTL1 SORD TNFRSF19 WDR74 SSPN INPP5D CRTAP ZDHHC14 ANKRD20A1 TENT5A TGFBR3 KCNMB4 MCOLN2 SEMA4D GADD45A FAH TMTC1 BCAT2 DLL1 DUSP1 ROR1 TTYH3 ERRFI1 ALDH3A2 ADAM19 EML1 TM7SF2 PPM1M CCL8 CD14 LAPTM5 N4BP2 NID2 ACOX2 GALNT18 ALDH3B2 PRICKLE1 CKB RCAN1 RHBDD3 CD52 MMRN1 TUBB2B FAM162B CSF1R MYC GEM APCDD1 SLCO2A1 ALPP ARHGAP20 ANTXR1 PANX1 CHEK2 SCCPDH GADD45G DPYSL4 AHCYL2 TUBB3 ADHFE1 CRABP2 CTSV NOCT ANGPT2 CTSL FREM2 PLD6 FGFR3 OLFM1 CYP1B1 SOX17 HMGCR ADGRG2 GIMAP6 LARP6 SLC2A8 NNAT SLC25A51 GNA12 C1QC RERG C1QB HGD NTHL1 LPL TMEM158 AHNAK SPSB1 HSPA13 ARHGAP28 IL2RB SBK1 ACACB PGM2L1 NECTIN2 FGL2 F13A1 SERPINE2 AMOT DOCK2 LPAR2 SNRNP200 ZNF436 ADAMTS5 TPD52L1 NCKAP1L SERPINF1 NFIA NBL1 CRYAB PHGDH TMSB15A RND2 ADGRL1 ABTB2 IFT57 SLC25A38 PTGR1 RBM14 SCGB1D2 SOX13 SMAD9 CYB5A FGF2 ARHGAP10 DYNC1I1 PLCH1 DAXX SFRP4 PORCN VSIG2 ARHGEF6 AMPH CST7 TMEM100 NDRG2 PLPP3 HIPK2 SYBU ABI3 CORO1A CITED4 DSE PLAU PLCL1 LSS COL4A5 MME IL20RA FBLN5 HTRA1 FKBP5 PLA2G10 ARNT2 RGS2 TPPP3 KIR2DL1 DCXR USP13 HCLS1 DNAJC3 CEBPA FGR HOXB5 CCL3L1 NME4 REV3L ANKDD1A MAP3K6 KIR2DL4 C1QTNF5 KCNMA1 TMEM91 ARHGAP9 METRNL RASGRP1 PHYHD1 NUDT16 NSG1 CLEC3B ZNF185 UBASH3B ARSG POLR3H CA4 STX19 TBXAS1 DMC1 HOXA11 STX18 LTBP2 TIPARP BIRC3 ALDH2 APOE NAPEPLD TEF NINJ1 RCOR2 FKBP1A FZD4 OVOL2 TUBA4A NT5DC3 SMN1 GPT2 GNA15 GNLY SCG5 ANXA3 LGALS9 ANK3 DIPK1A IGF1 HTR2B GZMK BHLHE40 PIK3R1 BCKDHB HES1 MMP2 SCGB2A1 HOMER1 PDK4 HOPX AMY2A DCHS1 ANAPC4 TFPI TIMP3 SMOC2 SLAIN1 ITM2A SPOCK1 PRPS2 PHKA2 CSF3R NRXN2 MTARC1 PLAGL1 WIPF1 CYFIP2 MECOM RHOB PLA2G4B GPSM3 TNS1 RAB23 MRPS6 ARSB PAGE4 SLC22A4 ITGAM SPI1 OLFML3 FGF9 SLA DUSP10 CD2 STAT4 ZC3HAV1 SHROOM3 NOX4 CD96 MAP3K5 ATF3 SLC12A8 SNX1 CD53 NR4A2 ZNF789 KIAA1210 CLDN23 EPHX2 HOXA10 CCN1 WAS PMEPA1 ENPP3 MPZL2 SH3RF2 F2R PAPSS1 SAMD3 ELP3 MS4A6A MMP26 IGFBP5 SNCA SESN3 PPP1R15A EVI2A PIK3CD ASB13 LRRC17 ZHX3 SLC29A2 EPAS1 COL1A2
Column: 41598_2018_29462_MOESM2_ESM.xlsx-TableS5-Unnamed_8
Caption: cycle and these were combined as proliferative (P) stage for most subsequent analyses (Table **S1**)  Dataset 2

Genes (1618): GOLGA6B PRPH2 IGSF11 KTN1 PRMT7 KIF5C FAAH SPEF2 ZSCAN2 CSRNP3 CTRC CLIC5 TBC1D3G CAMSAP3 MPST MTFP1 PKNOX2 CYP4F3 LRRN4CL SRL CLCNKA MTHFR TPR PRRG4 DEPDC7 TSC1 PEMT RFC3 PTGES TMEM161B PRAMEF7 NRTN EDAR ANLN TCF12 DCLRE1C FAM184A PARD3 IDO2 TANK NIPSNAP3A ZFP69B H2AC21 TCF7 MPL UBE2E3 NECAB3 SGO1 SYNE2 B4GALNT3 PPP4R4 GP2 PRUNE2 UGT8 PSEN1 MYCT1 COL27A1 SPATA13 BNIPL ZNF691 PRKCE MYOZ1 ABAT KCNS1 MAX GLDC RGS7BP JPH1 C4BPA RBP4 PGGT1B FHOD3 KLK10 INSL5 GNA12 GRIN3A SBF2 PDE8A SUGP2 CYP26A1 CCL28 PPARG RBM39 CHRNA3 PPARA CCN4 PI15 PGLYRP4 FXYD2 SLC6A9 GLUL TCP11L2 APOBEC3B CEACAM21 SV2A NLRP3 WFDC1 SNTN FABP3 AP1S3 NIPAL2 PKDREJ AK2 NCF2 DTNA TIFA SLC25A33 PHF21B PIK3R1 LBP HTRA4 LYPD5 CAMP LRRC4C CD37 SYNDIG1 FAM234B LIPG C2CD4B NOD2 KANK4 MAST4 POU5F1B SIDT1 EFR3B FRAT1 XYLB HERC3 ARHGAP26 CLDN4 TMEM65 CASZ1 KLF3 TRAIP PC CAPN3 PHLPP1 ARHGEF15 MEGF10 TRIM17 RASL10B LIPT1 RAMP3 ANOS1 ZNF276 TMEM145 SLC29A4 SLC25A51 RBM19 PATZ1 CACNA1B RSPO3 MLX SCARA5 AKNAD1 IRX5 JUP GLT8D1 ARFGEF2 MMEL1 CFAP52 PAMR1 DDX59 SLC35F3 DKKL1 DDHD1 CNNM1 PODXL2 CDX1 STAP2 PPP1R14C ZNF711 LRRC31 MRFAP1L1 ADAM28 SLC26A3 DOCK5 KCND2 EXTL1 CPT1A PRODH LFNG PTGFR CENPE CCN5 ST8SIA1 CUTA SULT1C4 C7 KLF10 HOXA13 TBC1D1 AKAP14 CENPA HELLS PGBD5 KAT6B LENG9 SLC6A6 PDLIM3 TRDMT1 CNN2 C1QTNF6 STXBP4 NPAS2 TOM1 PORCN COL8A2 PCDHA1 NXNL2 PRR11 NUDT10 PKIA NUDT19 EEFSEC SEMA3B LGALS2 LGR5 ARRDC1 LLGL2 RASL11A RDM1 GCH1 COMMD5 LIMS1 CYP4B1 SOX8 SULT1A1 IDS AOX1 DOK2 RUFY2 POPDC3 PPP4R3A CACNA1A NMNAT3 NPTX1 FAM180A LPAR3 LGALS9B ASPHD1 B3GNT3 CCL13 CAPSL KCND1 ARHGAP8 EPHB3 HOXA10 TROAP COCH FANCB ZNF417 ECE2 SCRN2 MAD1L1 AADAT SLC2A6 FGF1 PRR4 MCM7 THAP8 POU5F1 LRRC45 MRAP2 ZNF682 H2AC7 MSC RCBTB1 ESRP2 SEMA3E GALNT13 PSG3 SEMA3D MME ADAM23 ITGAD CST11 SLFN5 ATP6V1C2 TP53I11 PAG1 CLC ENTPD5 CNIH3 NPTXR GSTM4 SIAE LZTS1 SDHAF1 GGT5 ELOVL7 CREM ERCC6L SLC9A5 PCDHB5 PAX2 RAB30 TBX19 SACK1D TCEAL2 MEF2A PPM1A ELMOD1 MB SERPINA11 SLC60A1 RNF207 GABRB3 SPTBN4 MAGEH1 DNASE1L3 DNAJC16 LSS CETN3 AGO4 ACBD5 KCTD1 PTGER3 TRPM8 GAD1 PIGF FNBP1L ANGPTL1 BBOX1 IGDCC4 SHC2 CACNB2 KIR3DL3 PKD1L2 LPAR1 MRC2 GAS2L3 FARP1 PPHLN1 CNIH2 ZNF580 ALK TRPV6 MRPS18C EME1 SIRT2 CCDC148 TMEM92 HMGN3 EBAG9 GRHL1 CP RYR1 PJA1 EGFL7 RARRES1 KRT24 SAXO6 PPP1R3B SMTNL2 MICA BRCA1 BTBD8 CEP44 ZBTB16 GLIS3 PYGM AADACL4 TOX2 SEMA4G HSPA6 IGLL1 THRA MTFR2 KCNK12 SPINK8 RAPGEF4 IFIT3 ST8SIA2 MGARP ODAM ITGB4 ZNF3 SEMA6C CLCA4 ZNF114 NTF3 MMUT TMEM191B IFNLR1 PRRX1 TIAM2 TMEM198 GAS2L1 PLEKHA7 RALGAPA2 ENPEP SYF2 KIR3DL1 IL13RA2 PURG PLCB4 GREM2 ORC6 AHNAK UNC5A USP1 HPN TNS2 MSL3 SLC16A1 JPH4 GSTM1 UBE3D POSTN PPP4R2 PMEPA1 SLC5A1 KIFBP SLC27A2 ZNF625 IGHMBP2 SP140 LAMA1 CYP2C9 PARD6G PWWP2B PLAAT3 SMPDL3B BCL7A CMYA5 SLC16A4 PTK6 CMTR1 KANK3 MAGI2 PLK1 SERPINA1 UACA OSM MXD3 ABCC6 GPN3 KHDC1 TMED6 ABHD13 HMGCS2 EXO1 CDK18 CDK5RAP3 SPAG16 TET1 HVCN1 BCL2L12 EPHA4 KAT2B EDIL3 LRRC61 ATP2C2 SATL1 ORC1 SLA2 S100A3 CORO2A PTHLH SULT2B1 GATM SLC7A6 RHOF RAD54L SNX21 CPA3 CHGB SLC30A5 SLC34A2 SNCA FBXO38 STK32B MEF2C PDGFD KBTBD3 CBFB ERO1B GNG8 KCNN4 ASF1B KMO IL11RA STX7 REST MOGAT1 TPSAB1 ABCC9 KIR2DL4 LPAR5 YIPF4 NPR3 BCHE TMEM31 HIPK3 TEX101 P4HA1 ZBED2 RGS16 TAF7L SLITRK5 ATP13A4 RAP1A TNP1 SPINK1 KIR3DL2 H2AC11 DTWD1 PEBP4 NGEF NPHP1 ACE2 ATP1A2 JMJD1C TMEM50B SERPINB9 SPHK1 STAG2 SPINT3 ZNF608 KLHL14 KLK3 FOLH1 AOAH TRIM9 GALNT16 NALF2 SHISA3 RGS10 GCOM1 FGF18 PKP3 SPDEF HEXA MAG CBLN1 PHTF2 SLC35G1 ADAM12 FRK CD3G BICD1 HPCAL4 KCNG3 RBM20 STYK1 ACTRT3 TPSB2 NDRG4 PMP22 NR1I2 ELAPOR2 DCLK3 PDZK1IP1 PCDH7 TSLIG3B FAT4 CFHR2 ELANE RRM2 GNAO1 PYY FITM1 ABCD1 WIF1 TSC22D3 ZSCAN22 IL15 ARL6 NRIP2 HSD17B14 MAGED1 ARHGAP42 RAB24 ACTR3B RAB6B RUMY4 BAIAP2 BMP7 DRC8 EZH2 NTM NUDT6 NRXN3 MAGEE1 SOS1 SNAP25 MANEAL CA11 LRP6 TUBA3D LGI2 MUC13 SFTA2 FAM181A ACSL5 ZSCAN31 SORCS2 ZNF586 IRF2 CDC20B BAG1 LPIN3 REEP1 DEDD SIGLEC6 LINGO2 ZFP91 BUB1 MCTP1 TMEM178A CISD3 CHST4 RNF175 NXPH3 VEZT TGM2 FAM110C CCBE1 FBXL16 SLC15A1 SMN1 XRCC4 PPM1B RINL CPXM2 LAG3 CAMK2D WDR76 CXCL2 LMOD1 ESPN SLC23A1 CTTN LRRC4B CDK2 SPAG6 GPRASP2 LGALS3 ADAMTSL2 IL2RG HJURP DNAI4 DSP GSTA2 CDK5R2 SLC22A3 CNKSR1 H2BC11 TMOD2 FGFR4 IRAG1 ITGA2B DEFB104A BIRC5 HAP1 SH2D3A ATRN CIP2A PRB3 HHIP DENND3 VPREB3 ADAMTS2 OSR1 CSTF1 ALOX15 TDRD9 H2AC8 ZDHHC20 FXYD3 SGMS1 PASK CH25H UBE2NL CACNA2D2 BRWD3 DEPDC1 SLC6A12 CORO2B ARL4A ZFR2 RASAL1 ETAA1 TYMP SLC25A32 CHORDC1 HABP2 PHYKPL KLF6 SMC4 CHST13 CYP26B1 CADPS AGTR1 TJP2 MSI1 POGZ ADAP1 HIGD1B ZNF611 PATJ ORAI2 PENK HIP1R BTK KRT37 TSLP BIRC3 LRP4 EPG5 RNF217 IGF2 ADAM32 SULT1A2 MAP3K20 ZNF469 PCLAF NEIL3 ADCY1 C1D MEI1 PPP2R5C CHADL LGALS9 DROSHA ZNF704 CBY1 HSD17B1 MINDY1 UBD RWDD1 ZDHHC21 WNT2B ANK2 TWIST2 CPB2 GAS6 ETNPPL SYT17 PHOX2B MT1E RIMBP2 TCF21 RCAN1 DDI2 EFEMP1 MKI67 KDM4C PKIB RHPN1 TH USP27X MAML2 SFMBT2 AIMP1 OSBPL3 TMEM17 ABCG2 RBL1 DDX3X SNPH TM4SF4 ARHGAP27 CYP2S1 MYL10 GCSAM GUCY1A2 PTPN14 LMF1 PTPRR OPN3 LST1 SNX14 WWOX SEMA3A DONSON OR1L8 EPB41L4B KCNK9 DIO2 ZNF326 FGB CTF1 TMPRSS13 EPHB2 LIMK2 KRT17 ENTPD8 SAMD13 NCCRP1 SCG2 GDPD3 MAP2K3 FCGR3B STMN2 SRSF12 LCNL1 DOP1B KRT6A SGMS2 RPL36A COLEC11 EED S100A1 THBD CLEC10A APLF ZNF667 KHK ZNF536 ESS2 ELN GAST TRMT2B PTPRN2 DOK7 OAS2 PALM2AKAP2 ST6GALNAC3 ATP2B2 CKMT1A HPS4 BEND3 CTAGE6 CPEB3 SACK1E ZNF385B RBM11 ACKR5 ZNF597 LAMP3 B3GNT9 PCDHB13 COL9A1 APOA1 NLRP5 BICDL2 CRISP3 LIPC MT3 FERMT3 KDM1B MAD2L1 TOP1 MRPL11 DPH2 ANXA13 MEGF6 IL17RB MMP10 MYCN ANO4 RBFOX2 RGS6 MBLAC1 TMEM132D TMPRSS3 SLC35D1 PLA1A CNGA1 SLC35G2 STX11 SULT1E1 SST TMEM45B LYPD3 MST1R E2F7 DTNBP1 TNFRSF6B SHISAL2A ANKRD55 FSBP WNK4 A1BG SLC11A1 LONRF3 SHROOM1 CENPM PLD5 PER1 COL24A1 CYP4F11 MGLL NCAPH2 ZBTB7B MUC12 MDK MAL SCGB3A1 EPHB1 CD1E PCSK6 CREB3L1 PRB2 NTRK3 GNL3 DNAAF19 CSPG5 ZNF224 MAPK8IP1 XDH LRP1B IL1R2 CERKL UXT SLC27A6 LMTK2 COL17A1 ELK4 TAS2R1 CLDN11 GRIA3 CEP63 SDCCAG8 CD6 DZIP3 NAP1L2 HTR2A PDLIM7 UBL7 SOD2 YTHDC1 ATXN1L SH3BGR HCAR1 DGKA SFXN5 ANKRD9 CDCA4 CCDC74B FAM81A GCLM IMMP1L ZNF556 ZNF618 STEAP4 PCDHA6 ETNK1 ATP8B3 AJAP1 PCDHB10 TNFAIP2 MYOZ3 HLCS CKAP2L RIMKLB TOX3 IGDCC3 C1QTNF3 PIK3R3 MN1 KCNJ16 RSPH9 WHRN GRB7 SOX9 ZNF521 MDH1B PEX3 PHLDB2 PFKFB2 PLA2R1 CUX2 NEBL ITGA10 KCNIP4 SYTL2 ERP44 DERL3 PHACTR3 CEP83 SGIP1 IL1RN OIP5 LCAT SGSM1 ZNF280B SCN2B UGT2B10 NNT ETV4 DNM3 DNM1 TTC9 SLC22A4 FGA PDE4DIP CDC25C CYP2C18 CD36 ARFGAP3 MS4A2 HS3ST1 GIMAP1 SHISA2 GNG4 TRAPPC6B CD40 MEST UBQLNL RGS11 ZNF286A USF1 COMP PDE6B BLNK NPPA PIP4K2B TACC3 PKMYT1 ACBD7 MEIS3 MUC15 RTN1 ZCCHC12 GPR143 GRK4 DHODH BIK GIGYF2 GSTA1 KIR2DL5A PIWIL2 CENPU SGPP1 DDX52 GRIK1 PKP4 CCDC50 MIGA1 DIRAS2 TNFRSF11B FBXL13 ZXDA SOSTDC1 TMPRSS4 SEC23A PREX1 LARP1B CDT1 TMEM121B AGTPBP1 PRL AMY1B CTH MARVELD2 NQO1 PIMREG PRG4 PTH2R CYP4X1 NKX3-2 SLC5A9 NOVA1 NFE2 PCDH10 MMP19 BMPER CENPO ITIH2 CRB3 COL4A6 NCAM2 STRN CYP39A1 GMPPA SNX16 AMY2B TMEM86B GMPR2 S100P FBXO25 DIAPH3 CCDC80 PDE1A PDZD4 GDA PPP2R3B ASIC2 DUSP10 EEA1 PPP2R1B ATP12A SKA1 KLB AVIL KCNS2 FBN3 PSMC3IP MTUS1 H4C8 LYPLA1 SDCBP2 BANK1 PLA2G4F AVL9 USP25 GRB14 WDFY3 GABPB2 TFPI IHO1 VNN2 CNN1 TSGA10 TRO TMEM196 CHRNA10 G0S2 TMSB4X RAPGEF3 PDZK1 KCNK15 GLIS2 TIPIN SCAMP5 LGALS14 LIG4 SUSD4 CDYL2 CDHR2 FOXM1 MAPK14 ASS1 ATP5MK TMPO IL17RD ADAMTS6 RNF212 TSPAN2 KLRF1 PMAIP1 ERCC1 AQP9 GYPE BUB1B CEP126 TTC21A CLDN8 PTPRO KIF3C PDE6A MT1H TPM1 CKMT1B EYA1 DPY19L2 CD163L1 SLC24A4 NCF4 LINGO4 SPPL2B LETM2 GLCCI1 HAAO BMP8B NBPF1 AQP8 TCF23 TRAPPC10 NAT2 DGKB DTL LDHD BEND6 SLC18A2 CATSPERB NCF1 APLP1 LAMA3 DHRS12 EXOC8 HUS1 ERI1 JADE3 FHDC1 PBK B3GAT1 FGF7 DAPL1 NME2 ANKRD22 MFAP2 IPPK SEC14L2 COL28A1 SLC45A3 L3MBTL4 RASSF6 PLEK2 CISH PLCH2 IKBIP FAM89A JCHAIN HOXA2 SLC16A12 AGT MTBP BLM FMO1 SLC7A9 CDH16 ARRDC3 PTGIS ZNF728 LILRB4 FABP4 PTGR2 OAZ3 TAFA5 DNTTIP2 FOSL1 RASEF SPDYE1 MED23 ADHFE1 SPECC1 TCN1 RNFT2 RNF125 RBMS3 ANKZF1 DLG3 PDF CXCL14 PRKDC IL7R CDK5R1 EEPD1 BRAF RFK TAOK2 CLEC2L PRR15 SSB CCL19 NRXN1 EPHA3 PTGS1 MECR C1QTNF7 CXXC4 PRKAR1B GALNT15 ATP6V1C1 BEX5 PTPRJ TESMIN TP63 NTN4 GPBAR1 GABPB1 CORO6 CDC42SE1 CRISPLD1 GLI1 SCUBE1 SFT2D2 SLC46A1 CHP2 KCNE5 SOX6 BHMT2 RELN SLCO3A1 PLAAT2 EIF5 UBE2D2 KRT18 CYP3A5 ISLR ACAT2 OSR2 TXNDC5 TMC5 KIF14 PLA2G2A KIF23 KATNAL2 KDM4D PZP AURKB KYAT3 SPC25 PRSS35 SIX2 SLC5A3 ZNRF2 OGDHL DDIT4L SGCD ZMYND8 BUB3 LPIN2 DAPK2 ANKFY1 MCF2L2 SLC51B RAP1B GAN ANKRD29 CST4 GDPD1 SERPINE1 CNTN1 TOM1L2 UGP2 SIK1 DOCK3 RGS18 PIGA KIR2DL3 PRB1 VPS13C SH3GL2 LAMB3 HAL MLLT10 KIF18A TMF1 TRH ZNF552 WFDC3 AZGP1 TMEM86A APOM CHD3 FAR2 NLGN3 PIWIL4 VGLL1 CCDC117 UGGT1 MYH14 EDNRB TADA2A IL6ST PI4KA COL9A2 BCL11A ADGRF1 NOX4 CHRNA5 HAPLN4 KCNRG REN ITGA8 LRP8 BCO1 MBOAT2 CDCA3 SLC47A2 GPRIN1 FREM1 PGAM4 PPP2R2B SRRM4 KCNB1 DYNLT3 COX15 GPX2 CCDC81 ASCL1 APOL1 SPAG5 SERPINB8 SHF NECAB1 TIMP4 ST3GAL5 GIPC2 TLR3 MUTYH SLC39A3 LBH KLHL23 PYCARD CPM CD68 FLRT3 AKAP7 MASP1 CNTNAP2 GDAP1 DNER COL26A1 VASH2 FGL1 FETUB MTMR3 SEL1L ZC3H12A IVNS1ABP ZWILCH MALT1 MRRF ACSL4 DGKE DDO ARHGEF10L HSD17B6 COL11A1 NRG2 SERAC1 HECW2 CNTN4 KIF24 BCL2L15 HOXA4 BACH2 RORA EFHB TCF19 ESPL1 PSRC1 ZNF268 CNTROB GTSE1 ERN2 RCC1L FHIP2A DCUN1D2 PNMA6A HEATR3 PDGFB TPK1 TENT5B DAPP1 STON1 MND1 EFCC1 TLR6 ZNF566 CRYGS TMEM164 DGUOK SENP6 HNRNPM LYPD6B PMEL IRF5 NDUFB4 CREB3L4 SF3B1 GOLT1A MTCL2 GRIK5 CDCP1 PCDHA2 FABP6 IP6K3 AQP3 MINDY2 CDCA2 KIF2C CDKN2B ZCCHC10 SLC6A16 CLUL1 C2CD4A RNF186 IL6 SH3BP2 FOXD4 KIF15 AKAP11 SIK2 TMCC3 FGF12 CHODL RASD2 DOK6 ERBB3 SLC9A6 KIF4A OPRPN CRB1 STXBP1 REM2 SYT1 CA9 WNK3 CDKL2 TCF7L2 ZNF641 GMEB1 UVRAG CFAP45 GEM FUT2 MNDA ADPRHL1 PIGO LGR4 ARHGAP22 NBPF20 PHF19 RGPD8 ADAMTS7 KRT80 CCL21 ABCA5 ATG13 ITGBL1 USP12 VGF LRRC1 RYR3 ENSA CAMK1D RPS6KA2 RIMS3 WDR38 KCNF1 FLRT1 SLC16A6 RSPO1 ALOX15B POLI DNAJB5 DKK1 GABRE KCNH2 CLDN22 PRDM6 STAP1 H2BW2 CABLES2 IKZF2 MAGED4B ZNF236 GPER1 MINK1 ZDHHC15 FAIM HIC1 TMC1 VIPR2 GPR137C S100A13 CCDC68 PPP1R15B ACY3 CAPN9 RABGGTA RAB27B ZNF454 CDC37L1 LTF OGFOD1 THEM4 SERINC5 KRT34 SERHL2 EGR2 IGSF5 OXER1 DSC2 GNG2 GINS4 SKP2 HSD11B1 AMY1A CD44 SIRPA GRP MATN1 ETHE1 PARG PCDH1 GAREM1 ANXA9 HES2 GUCA1B ACOT2 GBA3 EDN2 TSR1 P2RY14 CDK8 OTOF GUCY1B1 GAS2 ELF2 LOC100129098 HS6ST2 AFF2 ETNK2 MUC5AC COL13A1 FOXP1 ACCS BBS5 KLK1 ACADSB NEK2 SAMD14 RLN2 RAD51D ZBTB7C SYT14 IHH LHFPL7 FST SDK2 ATP2B4 BEX1 OCA2 DNAH6 PIM3 CRISP2 SLC2A12 KCNH3 COL5A3 SLC25A16
Column: 41598_2018_29462_MOESM2_ESM.xlsx-TableS6-Unnamed_6
Caption: cycle and these were combined as proliferative (P) stage for most subsequent analyses (Table **S1**)  Dataset 2

Genes (326): KIFC1 ALDH1B1 TCF19 FAS CCL3L1 OGDHL ANK2 RAB43 MND1 RRM2 POLQ OLFM4 ANO4 PRND COL4A5 FAIM BRSK2 FNBP1L COX11 SERPINB8 APOBR SCX ANKRD29 ZNF704 ALDH3B2 FXYD2 SDCBP2 CSGALNACT2 MXD3 MAP6 GALNT16 KAT6B RNF152 LRP8 SYNGR1 EPYC GRB7 CHAF1B AQP3 RYR1 PKNOX2 DDX3X TNFRSF18 ZMYND15 GABPB1 DTL TCIRG1 HEMK2 ALDH4A1 GRB14 SIK1 PALM2AKAP2 KIF2C TMC5 KLK1 NPHP1 HSD11B1 PKMYT1 SPINK1 ICA1L KRT80 KIF18A ARSB DNER LIN7B PLOD2 ALDH1L1 NUF2 ELOVL7 GREM2 SACK1D DRC11 FNDC5 INPP5J CLUL1 FGF2 PPP1R3E IL1A NFS1 ASCL1 EVI2A ELP1 TRIM17 MAP2K3 F8 VEZT TMEM45B PTPRN2 MMP3 KRT86 IL1RN TTC9 ELAVL3 FGA CYP4F3 TMEM178A JMY RHBDL3 FGB ASIC1 BIRC5 FOXM1 ARRDC3 CCNE2 RAP1B SERPINB7 NXNL2 CPM VDR PIMREG GTSE1 SOD2 ESPNL C1QTNF4 KRT34 DLGAP5 SH2B2 HELLS DDX52 APOM PLD6 FAM167B PTCH1 PTPRR HRC DIAPH3 GAD1 SLC15A1 BCL2L15 SLA2 SOSTDC1 TRH PILRA LAT2 HAL CXCL2 NFKBIB CD40 FAM81A REL LOC100129098 CDCP1 GPRC5A PTPN22 IFT22 RASA2 HMMR FMNL3 NUDT6 CBLN4 MKS1 MAD2L1 ELAC1 GPX5 TXNDC16 TMEM163 TMOD2 ESRRG TROAP KLK8 CKAP2L SYT13 THBD CADPS RARRES1 APLP1 CENPM P2RY14 RAB6B PSMC3IP LIMK2 MRAP2 COL8A1 XDH FCGR2B SAMSN1 GATM RTN4 TNF PXMP4 LONRF3 SKA1 SSH1 DERL3 RGS20 FGF18 SPRY4 DEPDC1 IL17C SERPINB9 KCNIP1 ZWINT NUAK2 IL6 HSFX1 CENPU RNF217 DSC2 DHFR CTNNA2 PEG10 ARPC2 RACGAP1 PIP BCAS1 CDT1 GPX2 PRL ZNF728 PRDM1 LIMS1 SNAP91 CARD16 SAMD3 SULT1C4 LATS2 ARHGAP24 SPTLC3 SERPINB3 HAS2 CDC45 PDLIM4 SLC11A1 C1QTNF3 CST6 RIPPLY3 TRPM8 HIPK3 FAM180A DENND3 CXCL5 DEGS2 FGD6 CCDC89 ZNF92 AKR1B10 CD300LF ORC6 PPP1R3B CAPN9 EDN3 S100A13 KIR2DL3 LRRC4C ZNF662 OSCAR CRISPLD1 PHOX2B MAPK14 COL21A1 ATP6V1C1 ANLN SORD E2F7 SRL KBTBD3 SMTNL2 FHIT ADGRB3 CD44 LILRA2 C2CD4A KIF23 RAD54L GLI1 BUB1 SYT14 ACSL5 TUBA3D SDHAF1 ADAM8 BUB1B SLC27A6 SDK2 PRMT7 IHH FEM1B EDNRB TNNC1 RERGL CLEC12A ASIC2 EGR3 SELL CREM ABCA6 NUDT10 MED13 PTPRJ CRIP3 MCTP1 SHISAL2A ZSCAN31 KMO THRA OIP5 ATP1B2 VWA8 ANKRD26 RPS6KA3 PIP5K1B PTPN14 TMPRSS4 HTRA3 KIF20A PRSS22 AURKB ACADL APOC2 FST CCDC149 PRR15 ITGB8 MINDY1 MVK G0S2 MICAL2 CCBE1 STX11 HAS3 ADGRF1 LTBP4 ADRA1B NLE1 CAND2 LRRC3B
Column: 41598_2018_29462_MOESM2_ESM.xlsx-TableS7-Unnamed_6
Caption: cycle and these were combined as proliferative (P) stage for most subsequent analyses (Table **S1**)  Dataset 2

Paper: PMC6065421 (part 1 of 4)
